Paper: PMC10710513 (part 4 of 4)
Source: Rummagene, which extracts columns of genes from supplementary tables. Genes are given as human symbols even where the study used another organism, and not in the table's order.

Column: 41467_2023_43991_MOESM7_ESM.xlsx-Sheet1-Unnamed_1; 41467_2023_43991_MOESM10_ESM.xlsx-Fig_5E-TF
Caption: the potential TFs showing variability among subclusters (See “Methods”, Fig. 5e and Supplementary Data **4**)  Supplementary Data 4
Genes (795): SP7 IRX2 HDX SP8 PAX2 POU1F1 SP6 GRHL1 ZNF76 LHX2 NFE2 FOXD4L5 ENO1 TCF23 ZKSCAN1 MLXIPL STAT4 EHF ESRRG MYPOP GBX2 TFCP2 ESRRA NR1I2 HLF MYF6 DLX1 ATF6B HSF4 TFAP2B NEUROG3 ZSCAN26 LBX2 ID3 CDX2 POU2F2 NFKB1 ESR2 FOXK2 GCM1 TBX22 HOMEZ KLF11 MIXL1 ZHX1 SOX6 VDR TFDP1 FOXD4L6 PAX7 MAFB CXXC1 RFX8 ZNF350 ARNT2 HSF1 IRX5 HOXA6 KLF5 HOXC11 SNAI2 ZBTB49 SOX17 ETS2 RFX6 TCF7 FOXO4 DLX6 AIRE FERD3L FEV NEUROD4 ZBTB3 POU5F1B NFIB BCL6B DUX1 PAX1 DLX4 ZBTB14 HOXB4 RFX2 PPARG TGIF2LX MECOM TCF21 NR1I3 OTP KLF6 FOXB2 USF1 POU4F1 ELF1 FOXE1 ZKSCAN3 EVX1 DNMT1 TEAD4 TBXT ARID2 E2F4 ISL1 SP4 TP73 ASCL2 ZNF232 NOTO TBX15 ATF5 IRF8 ZNF281 NR2F2 IRF2 KLF10 ESX1 HOXC8 MITF DDIT3 PPARD MZF1 ETV4 ZNF354C GATA4 STAT5B DMRT3 GCM2 TBX19 HES5 ZBTB7C GABPA TBP FOXH1 ALX1 FOXI1 TLX1 HAND1 SPIC SIX1 CLOCK CDX4 GSX2 TFAP2A NR2F6 SOHLH2 NFYB ETV2 FOSL2 IRX6 TCF3 ZNF274 THRB EBF1 PRDM1 MAFA SOX13 FOXN3 HSF2 EMX2 TFAP2C ETV1 CRX CTCFL PAX6 MYBL2 NEUROD1 PITX2 CTCF ZNF589 PROX1 NR1H3 ZIC3 SP5 NR2C2 MNT GLIS2 NFIA RFX3 CDC5L ETV7 PRDM16 EGR4 ZNF423 TBX21 HMBOX1 MYB SOX30 HOXB3 BARHL1 RFX7 ISL2 SMAD2 PAX3 ERG MEF2D DLX2 NR2C1 ONECUT2 TFEB ELK3 JUND JUN NR3C1 PHOX2B SPIB SMAD4 RFX4 KLF9 IRX4 TFDP2 ZNF148 IRX3 NEUROD6 FOXO6 ATF4 IRF3 FLI1 OSR2 PROP1 MEOX2 ONECUT1 ZNF75D LIN54 RARA HOXC13 TLX2 LBX1 BATF EVX2 IKZF4 FOSL1 HOXB1 OLIG2 MGA XBP1 VENTX SRF PATZ1 NR3C2 SMARCC2 SIX2 BMAL2 MESP1 POU6F2 ONECUT3 IRX1 FEZF2 FUBP1 AP5Z1 IRF7 HOXD12 NAIF1 MYBL1 TBX2 FOSB SP2 SOX4 GLIS1 NR5A2 KLF8 NPAS1 TBX5 HMGA2 FOXF2 HEY1 NFATC3 NFE2L2 RAX2 GLI3 TERF2 CREM BHLHE23 MNX1 GFI1 CENPB LMX1A ATF6 CEBPG RUNX1 ZNF784 GSC2 HSFY2 HOXC10 SP9 FOXO1 SP1 HOXC12 KLF7 OLIG1 NR1D1 GSX1 HOXA7 YBX3 RELB LHX8 ETV3 ASCL1 FOXJ1 NFATC4 BARHL2 PBX1 KLF3 POU3F4 FOXF1 GATA1 PGR HOXB7 BARX2 RELA CEBPB PAX4 IKZF1 HOXB2 NR5A1 ZNF713 LMX1B PKNOX1 MLXIP RORC PURA BSX LHX5 FOXD4L1 DMRT2 FOXL1 HOXD3 ZBTB18 OVOL1 ARID5A HOXD8 ZIC5 EN2 SPZ1 TLX3 PHOX2A HMG20B PLAG1 POU3F2 ZBTB7B DMRTA2 ATF7 TFAP2D MAFG ZNF219 E2F1 HBP1 E4F1 RXRA ZIC2 GATA5 HOXC9 SOX10 FOXB1 FOXO3 UBP1 ARID3B ATF3 TP63 FOXD1 NR4A2 POU4F3 TWIST1 FOS TGIF2 SOX5 ARX ATF2 TEF TCF7L1 ZNF683 RHOXF1 ZBED1 SMARCC1 EGR2 HESX1 CREB5 LHX4 NHLH2 HMX2 EPAS1 FEZF1 TBX10 ELF5 RXRB HOXA5 GLI2 CBFB HOXC5 GBX1 VAX2 LHX9 ZNF691 FOXP3 TBX20 CEBPZ NR4A3 YBX2 SCRT2 MEF2A CREB3L4 NR2E1 HLTF POU5F1 HIVEP1 SPDEF ZIC1 ATF1 BCL11A ZNF652 ATOH7 SP3 ZFX ID1 MAX SOX1 TAL1 ZBTB4 CIC MAF JDP2 FOXJ2 HINFP SOX3 BHLHE22 IRF1 HOXD1 SNAI3 FOXP1 GLI1 ETV5 ZBTB42 PITX3 BATF3 SIX5 HOXA9 ZNF333 NR2F1 ALX4 LHX3 HOXD10 LEF1 E2F7 TFEC ZBTB7A ZNF524 SMAD1 E2F3 ATOH1 ID2 ZSCAN10 NFYA MSX2 PDX1 ELK1 HOXA4 JUNB MSX1 HLX MECP2 E2F6 TCF4 HNF1B SOX12 ZFP42 CEBPE SIX4 TCFL5 HNF4G MEOX1 YY1 HES1 CDX1 MAFK TET1 VAX1 ARID3C STAT1 ZNF740 SOX9 BCL11B EGR1 ARID5B NPAS4 ZBTB47 KLF4 ZNF263 MLX ZBTB1 BACH2 HMX1 RORB NFE2L1 HNF4A MYCN ERF RBPJ SHOX BBX KLF1 MYF5 MTF1 OLIG3 POU2F1 ZNF143 ELF3 KDM2B NPAS3 HIVEP2 FOXD4L3 NFAT5 HOXB5 FOXQ1 STAT3 ARID3A MYOG MYCL RARG INSM1 CEBPD NR1H2 MBD2 DMRT1 PAX8 HNF1A RREB1 SOX15 CREB1 IRF9 IRF6 HOXA11 GATA2 LCOR SPI1 HEY2 GLIS3 THRA ZNF384 HOXA2 GSC HOXD13 BMAL1 DMBX1 EMX1 TFAP2E AHR DRGX FOXJ3 NR6A1 HOXB6 POU3F1 IRF5 SMAD3 TEAD1 ZBTB6 ZBTB12 EOMES CUX1 CPEB1 DMRTC2 NFIL3 ESR1 BPTF FOXD4 TFE3 ZFY NOBOX SOX7 HOXB8 ISX PRRX2 KMT2A ZNF35 PBX4 NANOGP8 HOXB13 ELF4 RARB THAP1 EGR3 FOXD3 LHX1 MAZ DUX3 HIC2 CREB3 HOXB9 BARX1 HSFY1 E2F2 SMAD5 NR1H4 TCF7L2 ZNF410 HAND2 HIF1A SRY ARNT UNCX ELK4 FOXM1 HOXD9 TCF12 ID4 FIGLA OTX2 ZFHX2 DBP MEIS1 CREB3L2 MYOD1 NANOG AR SIX3 NKX1-2 TBX4 DUXA TCF15 RUNX2 NFATC2 HES2 PRDM4 STAT6 LYL1 SOX21 USF2 SOX11 TOPORS TBX3 KLF14 TAL2 PAX5 SMAD9 REL RORA TBR1 PAX9 PITX1 RAX SREBF1 NR1D2 DLX5 MESP2 CREB3L1 HMX3 HMGA1 RFX5 ZBTB33 TFDP3 BRCA1 VTN NPAS2 WT1 MXI1 HOXA1 KLF15 HES7 RXRG E2F8 MYRF ZIC4 NEUROG1 MEIS2 ESRRB ETS1 TEAD3 FOXS1 FOXA1 ZFHX3 GMEB1 TWIST2 FOXA2 KLF12 OSR1 TFAP4 POU6F1 REST GMEB2 EP300 IRF4 FOXA3 NRL TP53 BHLHE41 HES4 PKNOX2 SIM2 MEF2B DUX4 MEIS3 PTF1A NEUROD2 FOXK1 OTX1 HOXD4 LMO2 NFIX TGIF1 EN1 RFX1 PPARA KLF13 VSX2 E2F5 SIM1 NFIC MAFF SOX14 THAP12 ZSCAN4 FOXL2 CUX2 KLF16 MYC NR2E3 STAT5A BHLHE40 DLX3 HIC1 CEBPA LHX6 SCX FOXP4 NFE2L3 TBX18 SCRT1 BHLHA15 HEYL FOXE3 NHLH1 TFCP2L1 GATA3 SOX18 FOXC1 NEUROG2 ZNF282 GFI1B SREBF2 ZSCAN16 SOX8 HOXC6 VSX1 ETV6 SNAI1 ZNF75A PLAGL1 AHRR NR0B1 ELF2 FOXP2 POU4F2 SHOX2 POU2F3 STAT2 DBX2 FOXD2 ZNF202 NR4A1 HIVEP3 HHEX ZEB1 GATA6 FOXG1 NRF1 FOXC2 FOXI2 ZKSCAN4 MSC KLF2 POU3F3 DPRX RUNX3 BCL6 SOX2 ALX3 FOXN2 HOXD11 PRRX1 PBX2 YY2 HOXA13 NFATC1 TBPL2 SIX6 ATOH8 CREB3L3 BACH1 TGIF2LY HOXA3 TBX1 NFYC MEF2C ZNF32 NFKB2 FOXD4L4 PBX3 YBX1

Column: 41467_2023_43991_MOESM10_ESM.xlsx-Fig_5A-TF
Caption: Source Data
Genes (589): FOXQ1 ETV6 LHX5 E2F4 NEUROG2 LBX1 GLIS2 GBX1 FOS EGR3 HOXC6 LHX9 NANOG MEIS2 PATZ1 PRRX1 SP6 IRF9 BCL11B HHEX VSX2 NR1D2 ZBTB12 ATF6 SRF ZBTB7A HMGA2 IRF2 TCF21 MECOM NEUROG3 MXI1 HLF FOXP1 OLIG1 NR2F1 FOXD4L3 TFDP1 NFIA VENTX BACH1 ONECUT1 HOXD12 ISX FOXD4L6 CTCFL NR1H3 OLIG3 MAX TBX19 MIXL1 ZNF263 AHRR RUNX3 TGIF1 KLF13 BHLHE22 NFE2L3 TP73 FOXJ3 NEUROD6 CUX1 DLX1 ZNF350 FOXL2 NRF1 CENPB HOXA2 POU2F2 HES4 USF2 HOXA1 NR1I2 CDC5L NR0B1 FOXJ2 POU4F3 ISL2 CEBPZ FOSB NFATC4 NR2F2 SOX1 IRF8 DUX1 STAT4 HMX3 HNF1B SP8 NOTO TGIF2 STAT2 IRX1 ZNF333 LIN54 HBP1 ESRRB RORA PAX7 SRY FOXG1 HOXB6 ZBTB1 HMBOX1 EGR4 SIX4 HMX2 CDX4 NANOGP8 RUNX2 TWIST2 LHX3 FEV HOXC9 VTN TGIF2LY HOXD9 FOXC1 HOXA13 PPARG ARID3C IRX5 POU1F1 MLXIPL NFE2L1 BHLHE41 SOX13 LEF1 FOXD3 RAX MEF2A NFE2L2 NFAT5 PDX1 HSF4 NFIC CDX2 SOX18 EVX2 CEBPB RORB TEF HEY1 EPAS1 GRHL1 SP9 BPTF FOXI1 LCOR SP2 SOX3 GBX2 GATA2 ATF3 MAFG IRF1 SOHLH2 ESR2 SOX5 EGR1 E2F3 LHX2 NFIL3 PRRX2 BHLHA15 NR1I3 GATA5 SIX2 TCF7L1 DBX2 POU4F1 NFE2 FOXM1 YY2 FOXP2 FOXD4L4 AHR PAX2 DMRT3 TGIF2LX ZNF354C POU2F3 ETV4 HNF4G TBX21 BARHL1 MAFB HMX1 KLF6 HDX FOXO6 MAFK SIX3 VAX2 JDP2 SP3 PBX4 HOXB2 PBX1 NR2C2 GFI1B DLX6 OVOL1 TBPL2 HMGA1 LMX1B PHOX2B FOXB2 ZIC4 ELK3 FOXS1 MAFF TFDP2 ZNF384 ZNF35 XBP1 SMAD9 KLF15 MEF2B RORC MEIS1 HOXD1 HOXA11 SMARCC1 HOXB9 MYC HSF2 RXRG POU5F1 GFI1 IRF3 SIX1 E2F2 BMAL2 CEBPA DNMT1 IKZF4 SPZ1 FOXE1 BMAL1 HSF1 YY1 BATF EVX1 ETS1 RARB NR5A1 TBP TFAP2A MITF SPIB POU2F1 IRX4 HOXB13 HOXD10 GABPA ZBTB7C HOXA7 CDX1 TFAP2D SP1 DUX4 DMRTA2 PLAGL1 UNCX FOXI2 E2F5 ARID3A EMX2 NR4A3 DLX5 HOXA9 NFATC2 TEAD1 MYCL OTX2 POU6F1 ZNF219 HOXC10 MAF ARX KLF5 HAND1 HOXA3 FOSL2 FOXJ1 ATOH7 BARX1 ZBTB33 RARG EMX1 POU3F1 TEAD4 ETV3 HOXB3 MEF2D HOXD3 LHX6 ONECUT3 DUX3 HOXD8 IRF4 RARA ZBTB18 SOX7 KLF10 NR6A1 FOXD2 NFYC HOXB4 ZNF740 EOMES GATA4 ZNF713 IRX2 ISL1 RXRA KMT2A TCFL5 ZKSCAN1 SREBF2 SOX4 RBPJ EN1 RXRB DLX4 ERF PLAG1 NR2E1 IRX6 NR1H2 THAP12 NR2C1 HNF4A NR1D1 BCL11A ATF5 HOXA4 DUXA ZNF281 DMRTC2 MNX1 ZFX NR4A2 KLF7 DRGX FOXN3 JUN RREB1 E4F1 SP4 SHOX2 PPARA KLF4 ELF4 GLIS1 SOX6 GATA3 POU3F4 YBX3 USF1 SOX11 NR3C2 HMG20B FOXA1 SOX9 YBX2 GATA6 ZBTB4 ERG HOXB7 ESX1 SP5 NFATC1 ALX4 OLIG2 POU3F3 ZBTB7B BHLHE23 ESRRA SHOX HOXB1 NR2F6 WT1 NEUROD2 BHLHE40 FOXA3 HSFY1 HAND2 ZBTB42 FOXO1 HNF1A ZNF232 CUX2 SOX17 FERD3L HOMEZ NKX1-2 AIRE MEOX2 NFYA SOX2 GATA1 ONECUT2 DBP ZSCAN26 LMX1A FOXP3 HOXD4 ZNF683 IRX3 NFIX BSX LBX2 MEF2C FOXE3 MSX2 GSX2 FOXK1 RAX2 POU5F1B HOXD13 AP5Z1 FOXF2 SOX8 ZNF148 PRDM1 FOXD4 HOXB8 TFAP2C CEBPD SOX10 HLX TFDP3 CEBPE BARHL2 PAX4 FOXD4L5 ZBTB47 CIC MAZ FUBP1 BBX TCF23 ETV7 BATF3 VAX1 POU3F2 SOX12 ZNF652 SMAD5 RUNX1 KLF1 ZBTB14 FOXA2 CEBPG ETV1 PPARD CREB1 BACH2 LHX4 ALX1 INSM1 PBX3 HOXC11 POU4F2 ETV5 ELK4 FEZF2 ARID3B NR3C1 MLX PROP1 ESRRG ARID5A HOXA5 KLF8 PHOX2A ZNF274 PAX8 SP7 ETS2 KLF16 SREBF1 FOSL1 PAX6 ARID5B IRF7 SNAI3 ARNT2 HIF1A ELF1 HOXA6 EN2 FOXF1 ZFHX2 CBFB HOXC12 DLX2 PURA SOX15 MSX1 ZFHX3 PITX1 DMRT1 PRDM16 TCF7 ATF1 ZNF32 ZFY FOXD4L1 HOXB5 BRCA1 DLX3 FOXH1 FOXL1 STAT5A TP63 IKZF1 BARX2 MECP2 MEOX1 TFAP2B CTCF TBX3 NR2E3 NOBOX FOXP4 KLF11 ZIC5 KLF14 YBX1 FOXD1 JUNB E2F6 NRL FOXO4 SIX6 FOXB1 ATF4 TBX1 GSX1 MBD2 OTP KLF2 VSX1 NFYB HES1 PBX2 FOXC2 ELK1 TBXT HESX1 JUND HOXC5 ALX3 HOXD11 FOXO3 TLX2 ZSCAN4 FLI1 NEUROG1 SOX30 STAT5B FOXK2 CPEB1 BCL6B POU6F2 ZSCAN16 ZNF410 NFIB HSFY2 NFATC3 STAT1 HOXC13 FOXN2 SPIC TCF7L2 SOX14 HOXC8 SOX21 NEUROD4 FEZF1 EGR2 PITX2 LHX1 NR4A1 BCL6 DMRT2

Column: 41467_2023_43991_MOESM10_ESM.xlsx-Fig_S8B-DEG
Caption: Source Data
Genes (1896): RRP7A TIMM10 CDA CDCA3 RFC3 NCAPH2 SLC25A3 RPN1 POFUT4 COXFA4L2 SPC25 PIMREG CPNE3 HNRNPR SMC1A RPP25 CCDC18 CRABP2 CCT5 MT-ND5 ARHGAP11A NOP56 WEE1 DCTPP1 MGAT4B TFF3 PLEKHB1 SMC6 RHEB NDE1 CD46 MRPL19 NME1 SMTN TMBIM6 RFC5 TCEAL4 EME1 PAM CCNC BAX HNRNPDL HBG1 POLR2H ESCO2 MZT1 KIF18B CEP295 ADRM1 GCA MCM3 KRT80 SLC25A5 GPN3 TSPAN3 CLN6 POLR2K MRPS2 AURKB RHOF CLDN1 PCMTD2 ERH LIG1 LAMA3 MCM4 SH3BGRL3 FASN IP6K2 CENPO GTPBP4 ESPL1 EFCAB14 TAF7 TENT5A CD151 SPDEF NUP50 ATP5MC1 FBXO45 ACTR2 COL9A3 PRDX4 SERPINI1 QSER1 PEG10 METTL4 CDC45 POLR3K NMU CEP55 NCAPD3 XBP1 LPCAT1 BOLA3 LRR1 DSCC1 NR2C2AP NDUFAF4 KIF4A REEP5 REEP4 GDE1 STARD4 SNRPF DDIT4 RPLP2 TMPO PLS3 LSM8 EIF1AX MALL MAP1LC3B FAM20C SMAD7 POLR1D SELENOF SOX4 CCND1 GOPC PDCD5 ODF2 HDLBP PMAIP1 TNFRSF1B POMP AURKA LSM3 DNAJC9 TIMM13 SATB1 FSAF1 UFD1 TFDP1 HSPA1A SELENOW ADK PTK6 EEF2KMT P4HA1 FAM111A MCMBP VAT1 MRPL57 HID1 E2F1 CALD1 COMMD4 NICOL1 BOLA2B MYC PTP4A2 DDX11 HLA-E INSIG2 AEN NEDD1 TMSB4X PPIL3 LRRC8A RMI2 CTSV FANCA H2AZ1 EXOSC9 PFKFB3 DESI2 PTTG1 PSMD14 SCD MT3 CIRBP TUBG1 DHRS2 NGLY1 PRPS2 RPL39 LDHA FLNA TLE5 PSD2 NEU1 NEURL1B PIF1 IMPDH2 H4C3 HAT1 POLR2D CD9 ABHD14B G2E3 TM4SF1 NAP1L4 RPL28 PRDX2 APOC2 H2AX LAMB3 WBP11 HNRNPUL2 ELAPOR1 KLF6 SERP1 HMCES MARCKSL1 TUBA1B RPL36 FAT1 GADD45GIP1 SMIM30 ANXA4 CBX5 SC5D ZWILCH GGCT PSMC3IP LYPLAL1 CARS1 CPAP PTMA HNRNPA1 ZKSCAN1 COA1 GCHFR PNISR PASK ENC1 COX17 TMEM243 SAAL1 SHMT1 DDX10 SLC5A3 MRPS16 PPIB ARPC5L C11orf24 PPM1G PRAG1 IFITM2 UBR7 GMNN MBNL1 IMMP1L EEF1A1 POLD4 MSN NASP PFDN5 ARLN MCM10 MAGED2 ACAT1 AIMP2 PTDSS1 HMGB2 CDCA5 CAV1 PRC1 CIAO2A UBC BUB1 TIMELESS RBM8A ARPP19 ADGRE5 MKKS HMGB3 RPS19 MRPL17 CISD2 BID DCDC2 ZC3H14 HEXA EID1 INTS7 VKORC1 EFNA1 PRELID1 ISG20L2 U2AF1 LBR PPP1CA IQGAP3 PPCS BZW1 ISG20 GGH RPS13 CSE1L E2F2 UBE2I HMGN3 HSPD1 HOXB6 MYO19 HP1BP3 FBXO5 ATF7IP YWHAZ RPS12 CCM2 CCNB1 HBA2 BCL2L12 NANS HIPK2 RPL29 PSMB6 FUBP1 PIBF1 DNAJC3 STK24 PCBP1 PARP2 ANP32A GOLGA8A RPL26 CSTB SLC43A3 RPS6 COMMD6 YBX3 EZR HIRIP3 S100A6 RPL24 MAP4K4 MZT2B WASHC2A WSB1 MRM2 TBL1XR1 COL9A2 RNPS1 SKP1 RANGAP1 SF3B4 ERLIN1 RUMY1 FOLR1 KCTD11 CDKN2D NETO2 CDCA7 FGF3 KIF5B RCN1 GPX2 PAICS METTL3 OSBPL3 IFNGR1 SRSF3 GTF2A2 MYH11 ARL6IP5 EMP2 CAMK2D CIT UCHL5 ALDH2 TONSL IFT25 RPL22 POLA1 RAB3IP TCF19 VPS29 PHF5A STEAP1 RHOB EIF4B HOXB9 CTSB BCL9L ROMO1 CKB DDX46 TIPIN XRCC2 ATP1A1 PRAP1 H2BC11 MAP3K20 TPGS2 H2AZ2 CCL20 MED10 DSP COPB2 WDR43 SERINC5 PRR15 MT-ATP6 MRPL20 PABPC1 S100A10 DNAJB11 MEA1 WASHC2C ZWINT CD2AP GTF3C5 NCAPD2 SNRPE FLNB CXCL8 CDT1 NUDT4 BNIP3L JUND CHAF1B ACLY MYH9 MKI67 HMG20B GAL ARPC1A SDCBP2 EIF2A TMSB15A CEMIP2 CENPW TXNL4A FOXM1 DDR1 SERPINE1 ALDOC PPP4R3B KCNH8 RPL3 RPL11 CCDC138 LMF2 ARHGAP11B RPL7 XRCC4 LARS1 RPS4X LSM2 RSRC1 TUBA1A CCDC137 CDCA4 TRIP13 CYP51A1 DHRS7B PPP2R5D FKBP10 GNPNAT1 ITGB7 LRRC59 RRM2 BCAS2 IGF2R BTG3 FOSL1 TRIB3 UBAC1 NKD1 RPS10 GEMIN6 BTBD6 IPO7 SLC10A3 THSD8 DDX55 DYNLL1 CDK2AP1 CBX1 TK1 PHGDH SERBP1 RASSF1 MTFR2 RPL37 MT-CO3 ATP6V1G1 RUSC1 PRPS1 NBPF15 TMEM160 YWHAB GINS1 TRMT112 RECQL PATL1 TFAP2A ITGAE LITAF GOLGA3 TTK DNAJA1 SRBD1 LMO7 CCNA2 RAD54L GRN NUSAP1 GAPDH GEN1 CCNF KATNA1 KDSR DDB2 NDUFAF8 DBF4 PTGES3 CRELD2 ITGA6 TFAM SCML1 YEATS4 PLP2 SYNGR2 TPI1 RPS16 CDK5RAP2 CHD4 PPIG E2F8 HNRNPD EFCAB11 SLF1 MPC1 NAA10 TACC3 SMC4 MRPL58 EIF4A2 NIPBL MLF2 SRPRB DBI CACYBP SPTBN1 FAABTP TEDC1 CDK2AP2 SERPINA1 DDX21 SRPK1 PPP1R15A KBTBD2 KDELR1 PSMG2 MIF TIFA EIF5 EIF1AD MTHFD1L BRIX1 H2AC6 UBE2H DONSON IARS1 CHCHD3 TUBB2B ANXA7 CKAP5 CHTF18 CHORDC1 CFAP20 SAT1 ACAA1 USP53 UBE2T TEX30 PSAP MIS18BP1 SKA1 CD63 ZNF367 DSG2 HSD17B11 RBM17 CDCA8 CFL1 SF3A3 ARCN1 SRGAP2C IL17RB GLRX3 FBXO32 H3-3B ANTKMT TCOF1 PSMD9 PNRC2 ALCAM AXIN2 CDK1 MT-CO1 MRPL47 RIBC2 CAMK2N1 PAGR1 RPSA2 LDLR RPS15A NAE1 POP7 NSMCE4A NAA50 DDAH2 RDX YBX1 FGFR1OP2 SEMA3B RAD54B NAXE RICTOR SS18 RNF5 TOMM5 CDKN2A PRADC1 PDIA6 GMPPA PNRC1 KIAA0586 CPS1 CCDC85B MIS12 CISD1 COQ2 CEP135 CLIC3 NET1 ATP6V1D SERPINB1 SSR3 SACK1D EEF2 DIAPH3 KCTD9 SNRPC PLOD2 SRM PLCD3 RPL38 NME4 KPNA2 ASPSCR1 TSC22D3 CNTRL WDR62 ATP5MC3 HAGHL UBE2V2 MRPL23 CCT6A MT-CO2 ELF1 UNG CDKN3 MELK SLC16A4 BIRC5 SPA17 CASP8AP2 HMGCS1 MED30 IVNS1ABP HSP90AB1 PHF19 DSN1 UQCR11 RPS8 MRPL24 BRD7 C5orf34 PJA2 PSMG1 TIMP1 NT5C3A SPINT1 THEM6 VANGL1 MVP CENPX BAMBI SPINT2 MAT2A HAGH RAC3 EHF RASSF7 ATXN1 GSTP1 BRI3BP PFKP SPDL1 RUVBL1 CNIH4 MRPL4 TUBA4A PBK PCNA MAGOHB F12 TXNDC9 CALB1 ABRACL SDC4 THOC3 DPM3 COPA BRCA2 ZNF24 CTSD SERPINB6 EPHA2 SMCHD1 BLM HPRT1 PGPEP1 CENPS-CORT FDPS CTDSPL PTS MAZ SMC3 SYT1 FGF19 TUBB6 RHOBTB3 MIS18A WDR5 EPRS1 RAD51 TRAF5 SPC24 RP9 ERBB3 NOL7 ATP5MC2 CIP2A FABP5 SLC7A5 ATXN7L3B UTRN AARS1 CEP15 STIL ZMYND19 UPP1 LRRFIP1 WDHD1 TMEM176A PHB1 CITED2 KRI1 KMT5A BORA TBC1D10B PDHA1 TPBG ABHD11 NUCB2 THRSP RRM1 TMEM107 H1-3 SHC1 LRRC26 TOPBP1 LMAN1 ACTN4 WDR1 PRSS23 POLE3 MDC1 RFWD3 H1-0 COPS6 SGO2 USP1 RBBP4 SLC25A19 STK17B UFL1 SRSF7 RPS17 SRP72 LEPROTL1 GLA MXD3 PLK4 NUCLEOLIN COPRS LOC102724594 SOX2 SLC25A4 LGR6 CENPQ EIF4EBP1 RARS1 UBL3 TKT CFAP36 BCL7B NSD2 ANAPC11 BMP4 MNS1 CEP57 MYO15B AGPAT5 ZDHHC12 DHFR SLC16A5 GPI MT-ND4 ZGRF1 INSIG1 IER3IP1 POLR1G HMGN2 FANCI RAB5IF PDSS1 MTHFD2 ASPM NDC80 SNRPA TSFM OGT ARG2 ID3 SUMF2 PLIN2 CDK19 GSN CTNNAL1 SAPCD2 PBX1 CEMIP MRPL36 PCCA MTHFD1 CCNE2 MACROH2A1 FNDC3A LIMS1 WDR76 AHCTF1 UBL5 CDC7 ATF4 HOXA5 RFC2 HSP90B1 SCG5 VBP1 IRF2BP2 HADH MRPL46 TOMM7 APOD HPF1 TRAP1 PSPC1 TARS1 SLC12A2 F10 CCNQ SNX5 NDUFAF2 NHERF1 GPX4 IGFLR1 SMC2 TNFRSF12A TPT1 POLD2 HAUS8 TPRKB NFIL3 PPT1 RPL7L1 KIF18A MTF2 KDM5B ADCY3 HIGD1A HNRNPAB ERRFI1 UBE2E1 GJC1 LSM4 TRPS1 PRR15L USP37 PIK3R1 KRAS ENOPH1 ODC1 TLE3 ETS1 CPT1A NUBP2 DBNDD2 HNRNPK SMS HBE1 TXNDC12 DUSP6 MDH1 SRGAP2 RPS9 ATP5PF NUDT15 VIL1 MT-ND4L RORA SH3BGRL2 RPL7A XRCC6 DNTTIP1 CCNE1 UTP4 CHEK2 CAST ARHGAP19 SRPRA HSD17B10 PAXX SSX2IP FANCG AATF FOXA1 LIN9 RPS10-NUDT3 SHOC2 TAGLN2 GTSE1 PKM POLE2 ATAD2 HJURP PFN1 ILF2 SSRP1 NOP16 DNAJC15 PYCR1 TSPO EMC9 UCHL3 TRIR SREBF1 ZFP36L1 TIMM8A CCT3 NUCKS1 ID1 MASTL VCL XRCC1 NEDD8 EBNA1BP2 CEP78 CBFB RPA1 SUPT16H ANXA2 TYMS FAM120A NXT1 SUV39H2 ACTB NUDT5 IFITM3 ATP1B3 ISG15 RCC2 RIF1 CDH1 MYH7B FKBP5 ST3GAL4 NUP155 SFPQ GINS4 ARL4A ITPR2 GNG4 RUVBL2 CHCHD10 NUP85 HINT2 TPX2 PPARD XPO1 BDH1 HSPE1 FAM241B ING2 ARHGAP35 CENPA BAZ1B MRTO4 UXT GLRX2 UBE2N PAQR4 GJB1 ICMT FN3KRP PRIM1 FADS1 SNRNP25 KNL1 PLPP5 PMS1 SKA2 CKS2 MPHOSPH6 RAB5B EEF1G CLSPN KRR1 PSMB2 KIF14 CALM3 SEPHS1 LRRCC1 TMEM59 INF2 TAX1BP1 KIF22 CLMB MRPS12 LIN54 ANAPC5 IKBIP COX8A TPP1 GNAI2 ERBB2 SGO1 CSRP2 FOXP1 JTB HNRNPA3 NUDT21 ORAI1 DCK TXNDC17 RPL18 RDH5 FIP1L1 GOLGB1 HAX1 NOLC1 HOXB3 LSM6 IER2 SNRPG HM13 RBBP7 COX7C MT-ND3 YBX2 DCXR DLGAP5 AP1S1 HNRNPC HSPA8 TIMM17A CDC25C SLC35B1 PXMP2 RPL5 SELENOS MRE11 DDIAS SPTLC2 ECT2 TOP2A CEP128 PSMA7 LSM5 RAN PGP THOP1 TMEM97 KIF11 MLLT3 PA2G4 FAM161A FAU ZNF92 EXO1 PRELID2 NUDC ADM SREK1 HNRNPF B4GALT1 DEPDC1B TIMCC RFC4 LMCD1 ROBO1 C21orf58 BNIP3 HAUS1 NUDT6 PLK1 MPHOSPH9 ENKD1 RPL27A RNF138 ARMC1 GABARAP MTFP1 SIGMAR1 LMNA HNRNPH3 UHRF1 ANP32B TCF7L2 DUSP1 TRIM56 JAG2 AP2S1 ACOT7 SFN MRPL41 KRT8 CDC27 CENPH NOC3L CHEK1 RHNO1 TSEN54 AURKAIP1 RPL13A HAUS6 CDC5L RCCD1 HLTF RDM1 PGAM5 HYCC1 TES SHCBP1 S100A11 RGS19 MRPL3 NOP2 HUS1 MYL6 KLK6 ATRX RAD51C MRPL48 HAUS7 SRP14 RPS2 NEIL3 DEK NCAPG2 NUF2 SLC2A3 ETS2 RPL23 SAC3D1 NUP37 CENPI PCMT1 ALPK1 PDIA4 TIMM21 DCAF7 NAA38 RAD51D EIF6 RPS24 AREG H2BC5 TUBA1C INCENP ATP1B1 CCSAP MFAP1 SAMHD1 LGALS3 HMMR DNMT1 CDC25B HOXA11 ZNF165 ZDHHC6 MTHFS RPL34 NDUFAF3 LTBP3 NDC1 TMEM121 PRRC1 NUP62 UBAC2 SMC5 CHCHD2 RAD9A ENY2 PCLAF SLC20A1 NCAPH C12orf75 SIVA1 RANBP1 PPP1R14B SAP30 HSPA14 HSPE1-MOB4 PLEC AZGP1 PNP RECQL4 C1orf35 SLCO1B3 HOXA9 FAM216A B2M ISYNA1 UBALD2 CCNI MICOS10 APP NABP2 MISP PLEKHF2 GMPS RUMY4 HOXA13 RPLP1 SDCBP SLC52A2 PTMS MT-CYB CEP152 UQCRC1 SLC40A1 PRPF4 KIF23 LMNB2 GINS2 DNAJC1 SRGAP2B PSMD12 TMEM237 ASNS EIF4A3 CSPG5 UQCC2 PCMTD1 PERP ARL6IP6 MYBL1 LAGE3 PIK3IP1 CCNG2 SNRPA1 DARS2 GADD45B EIF2S2 MYEF2 C11orf98 GPATCH4 NR2F2 TUBB4B UBE2A MRPL11 CENPL ITGB3BP ARPC2 NEMP1 UBE2D2 SNRPB CARHSP1 FYN CYC1 KRT18 HNRNPH1 MCM2 PSMB3 MRPL55 PCGF6 CALR TFF1 CHD2 FIGNL1 MPZL2 POLD1 VRK1 RAD51AP1 MKNK2 SNRPD3 EWSR1 C1QBP PRMT1 JUP XRCC5 KLF5 SYNE2 SNX10 NUDT8 PPIA CENPK YAF2 CHPT1 NUP205 UPF3B ELP6 TROAP NUDT1 MRPS11 HSPH1 FITM2 ARL3 LPCAT3 C1orf115 SCP2 MSH2 RNF26 DCPS NHP2 UBE2E3 SFR1 SCARB1 ARHGEF39 KIF15 MRPL12 GRK6 PARP1 PRR11 TGFB2 SERHL2 SLC25A10 HBG2 CCAR1 ELOC NDUFB6 CCT2 CSDE1 NUP107 TWF1 USP13 RBM42 ALYREF DYNC2I2 KIF2C TRIM69 SCCPDH APEX2 TXNIP MT2A QPCT RPL18A ASS1 HSPA4L SUN2 GOT1 ATP5F1B OIP5 CKLF-CMTM1 LGMN TSC22D1 NOL3 RHOV CLCN3 TRIOBP FANCD2 SIPA1L2 TMEM54 TEDC2 LEMD1 NPAS2 SPON2 ACAT2 MANF CENPF PREB PARK7 CKS1B PPP1CC MT-ND2 TRIM8 SKA3 LRRC45 CMSS1 TSR2 HERPUD1 IPO9 KIF20B MXD4 ID2 EIF4EBP2 HK2 RPL10A NIPA2 KIFC1 CHAC2 LMNB1 HAUS2 DIS3 KNSTRN AHR UBL4A PROX1 SARNP FKBP3 SNRPD2 MND1 GLRX TRAIP LASP1 ORC6 MCM8 OLFM1 RFC1 RCC1 LRRC41 NDUFAB1 NDUFA1 SPCS2 POC1A KRT19 TMX2 MRPS34 ANP32E RPA2 CKAP2L SPHK1 COX5A NDUFS8 EFNB1 M6PR CCDC77 FTH1 CCNB2 EIF1 HMGB1 TRAPPC5 LTV1 POLR2A TUBB KLF2 NQO2 BCL2L1 TXN CEP57L1 RUMY3 APOBEC3B PHLDA2 CDC25A CCDC59 ZNF695 HYPK BRIP1 BUB3 SNRPD1 NUP35 STAMBPL1 CKAP2 MAVS DAZAP1 TESMIN WDR59 EREG HYLS1 NOP58 NDFIP1 RPS28 KRT10 TTF2 NT5DC2 LRRC57 UBB IGFBP6 TIPE1 MSMO1 POLD3 CLDN7 FEN1 SLC25A11 PPME1 PSIP1 SCLT1 RBM4 LYAR MAD2L1 CALM1 SF1 PSME2 MGME1 TCP1 ABLIM1 LBHD1 TUG1 SS18L2 RNASEH2B ME1 TESC WDR12 ANO1 TCIRG1 ALG5 HPCAL1 GLRX5 TRIO CENPE PPL SCML2 ARL13B GNG5 MAD2L2 SCAND1 APOO DRAP1 CYCS ZBTB20 CLPP GPSM2 PARD6A RMI1 FAM111B SLC29A1 RNASEH2C HDGF RPL17-C18orf32 DHX9 SPAG5 ENDOD1 SDC3 MTBP RPSA CDC20 SKP2 CBX3 MORC4 HES6 RAD18 GDF15 MESD GSTO1 DEPDC1 HELLS NDUFB10 CCDC150 TSPAN31 RPS27A SYF2 NACA CEBPG WNT7B CDAN1 DKC1 TMEM106C CDCA2 PHB2 TINAGL1 ITGB1BP1 MCM7 PFDN2 TRIM59 EMG1 SHMT2 CCDC34 HSPA5 RACK1 SMAP1 CTNND1 ELOB HBA1 IER5 DTL LRBA SEPTIN10 BRWD3 ALKBH2 ATP6V0D1 RCN2 CRIP1 STIP1 DDX50 S100A3 SLC25A37 TOR3A NIPSNAP1 PHIP THOC7 ACTL6A MIDN GNL2 BUB1B DDX17 RPL31 VIM ARFGEF2 FHL2 ACSS2 OBI1 MORF4L2 TREX2 BRCA1 MAP2K1 CHAF1A TMEM14A STARD10 CHAMP1 NUP58 CDC123 MCFD2 FKBP4 RSRP1 CDKN2C EXOSC8 FAM162A MDFIC RPS11 SELENBP1 H2AC19 HBZ CDC6 CDKN1A CEP70 ERI1 LIMA1 SRSF10 FKBP2 HILPDA SEC13 DDX19A CLRN3 GABPB1 TMEM258 TNS4 USH1C SELENOP FSBP INHBB POLQ RPA3 VDAC3 PSMC3 TAF5 PPP2R5C YWHAH NDRG1 CFAP298 PHLDA1 RPS25 GART RNASEH2A GPRC5A UACA CHDH GLOD4 PRSS2 CAVIN3 SASS6 CD164 BRD8 NPM1 EPB41L2 GADD45A INHBE KRT20 SF3B2 COX7B MTCH2 EMP3 PIH1D1 KANK2 GAS2L3 APOBEC3A PRSS3 RPS6KB2 RPL6 SLC1A5 CTBP2 CALCOCO1 TFAP2B SDF2L1 EIF5A RPS27L PTP4A1 UBE2S SORL1 FBL RPL9 ELOVL5 ZFAND1 PLCXD1 MGP RPL19 HK1 RIOK3 RPL27 FNDC10 SLBP CSNK2B IPO5 DTYMK OAZ1 NCAPG HNRNPA2B1 OS9 S100A4 PARPBP EXOSC2 PRLR TC2N ARL6IP1 EZH2 CD24 FGF18 DAXX TMEM106B H2AC25 TPM3 SH3BGRL PKMYT1 COPS3 RBBP8 CDK2 PSMG3 BARD1 SLC3A2 TRA2B EBP YARS1 CENPM DNAJB1 PSRC1 HSP90AA1 SLC2A1 PSMA4 CALM2 RTKN2 SNTB1 CYB5B TMEM109 KNTC1 GTF3A MAPRE1 ENO2 SMIM14 AK6 KIF20A AMD1 FCGRT ACYP1 TGIF2-RAB5IF FOXQ1 MED21 ECHDC3 NIF3L1 METTL1 UCK2 SEPTIN11 PDCD4 SELENOK EIF3J AGR2 BIK RPS15 TMEM47 CRYZ EEIG2 FH IMPA2 PPIH PTTG1IP IGFBP4 CENPS SRSF2 CD82 YWHAQ MYADM MYBL2 CDCA7L ASF1B RBCK1 STMN1 KPNA3 MRPL18 CYBA DDX39A FZR1 RAD23A MCM5 RAD1 H1-2 THAP7 GINS3 BRK1 HES4 RBM14-RBM4 SNU13 RPS27 KHK RPUSD1 TGFBI THOC6 DUT H4C8 C2CD4A MCM6 CENPN GMPPB RPP30 GCC2 SLC25A6 GOLM2 CENPU TOMM40 SUMO2 RACGAP1 CCND3 CKLF PSMA2 NAMPT HIKESHI PPP2CA SAE1 SRSF1 F11R MLPH NTMT1 POLA2 JPT1 TRIM16 FAM24B CDK4 TSPAN15 NUDCD2 STOML2 SLC25A17 PYCR2 CANX ACTN1 AHSA1 RNF213 P4HB ACD PSAT1 PPIF TSPAN13 HNRNPU ANLN NMB FDFT1 ELF3 TULP3 PRPSAP1 ITGB4 PSMD7 UBE2C CDC42BPA CMC2 ATAD5 RAD21 DBF4B PTPN12 MCUB DHTKD1 TAF1D SLC9D1 NBR1 FTL HSPB1 KPNB1 CLIC1 SRP9 INO80E NEK2 POU2F1 LAMTOR5 ATP23 RBM15 HNRNPA0 MRPL51 DUSP4 XRCC3 SERPINE2 GLO1 RUMY2 MSH6
